Source: Rummagene, which extracts columns of genes from supplementary tables. Genes are given as human symbols even where the study used another organism, and not in the table's order.

Genes (12): AGER AHSG ALDH2 CIDEC CYP17A1 FBP1 GNB3 GZMB IGFBP1 SORD TRH TYMS
Column: Table_2.docx-0-Gene_symbol
Caption: identified by the optimal value of λ. Information on these genes is summarized in **Supplementary Table 2**  Click here for additional data file

Paper: PMC9047773
